Paper: PMC8268664
Source: Rummagene, which extracts columns of genes from supplementary tables. Genes are given as human symbols even where the study used another organism, and not in the table's order.

Column: jcm-10-02787.nxml--mRNA
Caption: ™ SYBR No-ROX One-Step Kit, (Bioline, London, UK). β-actin (ACTB) was the endogenous control (**Table 1**)  Sequence of primers used in RT-qPCRLEPLEPROTLEPROTL1LEPRACTB
Genes (5): ACTB, LEP, LEPR, LEPROT, LEPROTL1
